Gene lists read by software from the paper's tables and supplementary files (Rummagene). Names were converted to human gene symbols, whatever the organism studied; row order is not kept.

Genes (77): ADA ARTN AXIN1 CCL11 CCL13 CCL19 CCL2 CCL20 CCL23 CCL25 CCL28 CCL3 CCL4 CCL7 CCL8 CD244 CD274 CD40 CD5 CD6 CD8A CDCP1 CSF1 CST5 CX3CL1 CXCL1 CXCL10 CXCL11 CXCL5 CXCL6 CXCL8 CXCL9 DNER FGF19 GDNF HGF IFNG IL10 IL10RA IL10RB IL12B IL13 IL17A IL17C IL18 IL2 IL20RA IL2RB IL33 IL4 IL5 IL6 IL7 KITLG LIF LIFR LTA MMP10 NGF NRTN NTF3 OSM S100A12 SIRT2 SLAMF1 STAMBP SULT1A1 TGFA TNF TNFRSF11B TNFRSF9 TNFSF10 TNFSF11 TNFSF12 TNFSF14 TSLP VEGFA
Column: 13045_2022_1377_MOESM1_ESM.doc-2-Supplementary_Table_3_Association_of_baseline_circulating_marker_levels_with_progression-free_survival_1; 13045_2022_1377_MOESM1_ESM.doc-3-Unnamed_1
Caption: Patients received 50 mg of cyclophosphamide (CP) orally twice daily (**1**)  Additional file 1: Supplementary Methods, Tables and Figures

Paper: PMC9609223
